Paper: PMC3299818
Gene lists read by software from the paper's tables and supplementary files (Rummagene). Names were converted to human gene symbols, whatever the organism studied; row order is not kept.

Column: v1.xml-Table_1-Human_gene_Clinical_study
Genes (11): CSRP3, DES, LDB3, LMNA, MYBPC3, MYH7, MYL2, SGCD, TNNT2, TPM1, TTN
